Gene lists read by software from the paper's tables and supplementary files (Rummagene). Names were converted to human gene symbols, whatever the organism studied; row order is not kept.

Genes (18): ABCA12, ADAMTS18, ELN, EPHB1, GRAMD1B, HNRNPUL2, JPH3, KDM4C, LRPPRC, MEIS1, MGMT, OLA1, PAPPA, SHANK1, SORL1, SSH2, TMEFF2, TNXB
Column: ijms-23-13030.nxml--Gene
Caption: enriched for variants in ABCA12, ADAMTS18, ELN, GRAMD1B, JPH3, OLA1, PAPPA, THSD7B and TMEFF2 (**Table 4**)  Genes with uniquely high variant frequency in subgroups 3, 4 and 63GRAMD1BABCA12ADAMTS18ELNJPH3TMEFF2OLA1PAPPA4KDM4CMGMTTNXBSHANK16HNRNPUL2EPHB1LRPPRCSORL1MEIS1SSH2

Paper: PMC9655407
